Paper: PMC10043016 (part 1 of 2)
Gene lists read by software from the paper's tables and supplementary files (Rummagene). Names were converted to human gene symbols, whatever the organism studied; row order is not kept.

Column: 41419_2023_5751_MOESM2_ESM.xlsx-Water-Unnamed_2
Caption: were stably transfected with GFP-Tnf Del ARE or GFP-Tnf Del NRE reporter constructs (Fig. **1**)  Supplementary Table 1
Genes (158): SYT8, CUL4B, POLR1F, CFAP43, CDRT15, SLC39A7, BLMH, HBP1, ADGRA3, GK, NR3C1, MYO19, SLC30A2, KRTAP4-11, TRAPPC2L, ATP6AP1, CCNB2, LZIC, ART5, CD209, ZSCAN21, CD300A, PKLR, GM2A, RCAN2, ZC4H2, OR2D3, ARL3, CTCFL, EEF2KMT, DEFB105A, SKP2, MUC2, GNRH2, DDX21, NAPEPLD, ZNF77, ADAMTS9, LY9, MRPS16, RDM1, RAB20, KLHL17, EIF2B1, KIR2DL4, MRPL40, NT5C3B, TFAP2B, NHP2, MAGEB1, CT47A1, ACTL6A, KRT72, SLC1A5, XKR8, PGA3, MRPL38, PNMA6A, GFRAL, PDGFD, NPPB, HIC2, SPHK2, CDA, SPTBN1, OR52W1, LARP4, HAS2, TMEM223, ZBTB10, OR51B4, CYP3A4, HNRNPCL1, HERC3, TNIP1, C18orf32, SLC29A1, ROBO4, SOCS3, RAPGEF5, UCKL1, SVEP1, CASC3, OR1D2, GPR143, OR5D14, CLYBL, SMARCAL1, CD2, PRDM4, SCG2, EMB, EYA4, SEMA3E, TOM1L2, GUCY2F, NALCN, SMIM8, CRISP1, ST8SIA4, JAM3, MADD, VCY1B, NEMF, ZNF32, KDM5A, ELL3, GZF1, ARMC12, NCAM1, IFNL4, FOXN2, KRT32, POU3F2, TLX3, OAZ1, GLI1, ACSL1, AFF3, GK5, CCDC13, EFHC2, GAD2, YY1AP1, TRMO, MPHOSPH8, CCDC70, TIMMDC1, KLHDC2, HPS5, RNF166, COX14, SIGLEC1, MTNAP1, OMD, ZFY, ALDH3B2, BHLHE41, SLC66A1, OSTC, IFI6, SEMA4G, BRS3, TMBIM1, TMSB15B, PHF10, KRT82, CTSE, CHKA, DYM, ARSG, TLDC2, LYZL6, TPM3, GALNS, KDM5C, GSTM1, DISP1

Column: 41419_2023_5751_MOESM2_ESM.xlsx-6AD-Unnamed_2
Caption: were stably transfected with GFP-Tnf Del ARE or GFP-Tnf Del NRE reporter constructs (Fig. **1**)  Supplementary Table 1
Genes (173): ALK, MRPL40, GFRAL, ZBBX, PRDM4, CTSE, NUP54, LZIC, HNRNPA1L2, STAU1, SLC1A5, POMK, SLC29A1, KRTAP19-4, SPTBN1, NHP2, WDR27, PCDHGA1, ZBTB10, NDUFB11, GZF1, ALPP, SLC6A9, SPINK9, GSTO1, MAP3K9, ZNF181, PGAP6, ZFP69B, CLYBL, DIXDC1, DDIT4L, BHLHE41, RNF26, ADORA3, CFAP47, KLHL17, LPAR4, ARL3, TNFRSF1A, P2RY14, RAPGEF5, MCRIP2, RNF166, EIF2B1, CD2, PNMA6A, PGA3, STAT4, CCDC13, HP, FOXD4L5, ZNF77, BLMH, NXN, CNNM3, YME1L1, SYT8, MYO19, RSPO2, ART5, RALGAPA2, LARP4, GAD2, DYM, UCKL1, TRIM55, OR52W1, DUSP28, PABIR2, BRS3, TMSB15B, OR5D14, OR52E2, SOCS3, ADAMTS9, CCNB2, XKR8, ZDHHC1, SIGLEC1, TMSB15A, SKP2, C1QA, SMARCAL1, POLE3, STX11, GK, MELK, AZU1, KRTAP4-11, CLCN2, ZNF681, CCDC70, TRPC6, CUL4B, MRPS16, POLR1F, OR2D3, KCNH7, MCCC2, PEX2, OR51B4, SERINC1, SHARPIN, NT5C3B, VCY1B, GM2A, ACTL6A, RDM1, NR3C1, DEFB105A, PINK1, GNAI1, GUCY2F, PLEKHA4, ACAD11, SREK1IP1, DDX21, LOXL2, KRT72, CYP3A4, FOXN2, SVEP1, GK5, CTNND1, ZDHHC14, HIC2, CARTPT, DSG1, ATRN, RSF1, KRT32, SUCNR1, PKLR, RRAS2, ROBO4, OAZ1, TMC7, SLC30A2, CT47A1, RCAN2, SYNRG, CDX2, NPPB, GNRH2, CTCFL, HBP1, LCLAT1, SLFN11, OSTC, HOXC10, EPHA4, NPAS2, MRPL38, IFT70A, TSPY2, NOXA1, TFAP2B, CHKA, ANKRD34A, ENTREP2, ZFY, ZFP36L2, SPESP1, AFF3, TLE3, CMTR2, SEMA3E, SYCE3, DMC1, ACOD1, TIMMDC1, SEMA4G

Column: 41419_2023_5751_MOESM2_ESM.xlsx-6AD-Unnamed_8
Caption: were stably transfected with GFP-Tnf Del ARE or GFP-Tnf Del NRE reporter constructs (Fig. **1**)  Supplementary Table 1
Genes (67): STAU1, CDX2, ZFP36L2, RNF166, PRDM4, NT5C3B, OR8H1, TMSB15B, SPESP1, PNMA6A, DYNAP, GAD2, ATP6V0D2, PTGER1, SYT8, CTSE, OR5D14, AFF3, SLC30A2, ARL3, SLC1A5, CARTPT, SVEP1, SHARPIN, POLR1F, TFAP2B, DDX50, OR51B4, PINK1, ARMC12, MAN1A1, SNX6, YME1L1, TMSB15A, SPINK9, LCLAT1, GM2A, POU3F2, MRPL38, NOXA1, DCAF12L2, KRTAP19-4, MPST, ACAD11, EPN2, HAS2, SLFN11, ZNF77, ADPGK, CARNS1, NHP2, SIRAL1, CYP3A4, KLHL17, ZDHHC1, HNRNPA1L2, LPCAT4, ART5, SEMA4G, CDC40, PXT1, FOXN2, POLE3, ACTL6A, WDR27, PCDHGA1, TIMMDC1

Column: 41419_2023_5751_MOESM2_ESM.xlsx-6AD-Unnamed_14
Caption: were stably transfected with GFP-Tnf Del ARE or GFP-Tnf Del NRE reporter constructs (Fig. **1**)  Supplementary Table 1
Genes (124): ZNF691, KCNH7, MCRIP2, KRT32, IFT70A, ACOD1, LZIC, SLC1A5, IFT46, RSPO2, TLE3, TMSB15A, DYNAP, TNFRSF1A, GCNT7, POLE3, CNNM3, GDPD4, YME1L1, PRAMEF8, CMTR2, CYP3A4, PEX2, TAS2R13, CARTPT, BIN3, PIGU, OR5D14, PCDHGA1, TBCEL, RNF26, HOXC10, STAT4, NT5C3B, ARL3, ZBTB33, SLC30A2, SLFN11, XKR4, MRPL38, ATRN, CCDC158, AFF3, ARMC12, HNRNPA1L2, NHP2, SPINK9, ENTREP2, LPAR4, TSPY2, HTATSF1, GM2A, ART5, CDC40, UCKL1, BRS3, SEMA4G, RSF1, PRDM4, WDR27, GOLGA6C, EPN2, CTSE, MRGPRX1, ACTL6A, CFAP47, ZNF181, MYL4, PABIR2, SUCNR1, LPCAT4, PGLS, KRTAP19-4, FOXN2, GNRH2, NPAS2, TIMMDC1, POMK, SLC39A10, ADORA3, PNMA6A, GSTM1, TPCN1, PINK1, GAD2, CLYBL, RAB4A, NOXA1, GNAI1, CHKA, ALK, KBTBD8, HCAR2, DIS3L2, RDM1, TMEM245, SPESP1, SNX6, ZBTB4, CLCN2, KRT82, TMSB15B, SHARPIN, RNF166, LOXL2, ACTN4, ARPP21, KLHL17, DDIT4L, GK, STAU1, ACAD11, POLR1F, ZNF2, ZFY, SYT8, MRPS16, LCLAT1, TFAP2B, ZFP69B, PGC, ZFP36L2, ITPRIPL2, HAS2

Column: 41419_2023_5751_MOESM2_ESM.xlsx-6AH-Unnamed_2
Caption: were stably transfected with GFP-Tnf Del ARE or GFP-Tnf Del NRE reporter constructs (Fig. **1**)  Supplementary Table 1
Genes (184): QPCTL, SYCE3, RFXANK, CCL13, EIF4A2, POLR2L, RALGAPA2, ZFY, BLMH, AZU1, GNAI1, RCAN2, SPATA33, OR14C36, GUCY2F, ATP6V0D2, GPATCH2, CCDC158, STRADA, ERCC5, NEMF, ARMC12, TIMMDC1, CBX1, SKP2, AP1B1, ALLC, DIXDC1, KCNH7, ZFP69B, LPAR4, METTL24, TSGA10, ZNF783, RSPO2, CYP4X1, ADAMTS9, CMTR2, MCRIP2, LRP10, TUBAL3, RRAS2, ENTREP2, CCDC150, CD1A, ARHGAP10, PAGE5, GNRH2, PTPRH, KBTBD11, CLYBL, BEND7, TMEM126A, SH3BGRL3, FAM120B, DYM, CTSE, KLHL17, TCP11L1, NPW, HP, PSTPIP1, UCKL1, ARL6IP6, FAM216A, MYSM1, SLC22A31, MPHOSPH8, QRICH2, NPM2, SUCNR1, LRRC45, PRAMEF8, SLX9, CNNM3, ZNF302, CLCN2, IFT70A, ITPRID2, GDPD4, DCXR, ZNF181, TMEM120B, EIF2B1, POMK, NIBAN1, CT47A1, GOLGA6C, OR4C12, CCDC160, DUSP28, PEX2, NAPEPLD, TAX1BP1, CHAMP1, XKR4, SLC45A1, SPINK8, DEFB105A, GSTM1, TNKS, TSLIG2, UBE2K, SYT8, PSORS1C2, ATRN, AHSA1, SLC19A2, TMEM245, MON1B, TBCEL, DSG1, VPS45, FIGNL1, HNRNPU, TSPY2, LOXL2, OR2T4, DNAI7, ALK, OR52W1, SYNRG, PINK1, STAT4, EZR, MELK, DDIT4L, C1orf146, PWWP2B, RNF26, NPAS2, ANLN, FAM168A, SPINK9, SELP, PLCB4, TDRD1, GAP43, SRSF9, SP6, ACAD9, PNMA6A, HCAR2, EPN2, SLA2, VKORC1, TRIM21, KLC2, MRPS16, AMDHD2, ACOD1, ARHGAP1, TPCN1, FAM161B, G6PC3, RNF166, VWA3A, ZBTB33, PPP2R5B, OSBPL8, ALPP, NDUFAF4, SLC23A3, ARV1, TLE3, CHKA, PABIR2, ABCF3, WDR41, TNFRSF1A, CFAP47, GCNT7, TTLL7, THOC5, POLR1F, FUT5, NAGK, HOXC10, LPCAT4, MBOAT2, PKLR, SLC6A9, ETFDH, CFAP107

Column: 41419_2023_5751_MOESM2_ESM.xlsx-6AH-Unnamed_8
Caption: were stably transfected with GFP-Tnf Del ARE or GFP-Tnf Del NRE reporter constructs (Fig. **1**)  Supplementary Table 1
Genes (235): DDIT4L, CFAP47, SLC35F2, POLR1F, FAM25A, ANLN, MRPL38, OR11H2, EZR, UBE2E2, LRRIQ1, QRICH2, OR5P2, PHEX, ZNF443, ZNF267, HIPK2, EIF4A2, DCXR, PWWP2B, GANAB, TPCN1, CLYBL, SLC19A2, ZNF566, PAGE5, ZNF691, TMEM245, MCRIP2, TTC21B, EIF4G3, RAB4A, GNRH2, GADD45G, LOXL2, HSPB9, IFT70A, OR8H1, HPSE2, NLRP5, TNKS, TBXAS1, ATRN, THOC5, GSTM1, TSPY2, CT47A1, ADGRG3, ING2, TEF, ALPP, NDUFAF4, CLPB, RYK, GOLGA6C, ZFP69B, MRPL9, PINK1, CRYZ, AP1B1, TOM1L2, ALDOC, SLC23A3, ZNF783, DNAI7, SIGLEC1, FAM120B, DIXDC1, EPDR1, GCNT7, SHROOM2, PNMA6A, TAX1BP1, OSBPL8, PEX2, ST3GAL1, CMTR2, STAT4, CD1A, PLCB4, MRPS16, LRRC45, DEUP1, STRADA, DCAF6, SPC25, KRT32, GK5, FUT5, KBTBD8, ARHGAP10, EIF2B1, SEZ6, ARL6IP6, EPN2, TIMMDC1, KPNA7, OR6M1, MEX3D, OR13C9, ADAMTS9, PMEPA1, TIMM21, NCMAP, SPINK8, CDX2, GNAI1, FHL2, ARHGAP23, AMDHD2, DUSP28, NOS3, KLHL17, LMNA, SLC22A31, ARHGAP1, ALK, UBP1, FAM216A, OR4C12, DSG1, HERC5, TIPARP, SLA2, IFI6, CYP4X1, TMEM120B, IDNK, OR52W1, HNRNPU, METTL24, CCDC88C, MPST, TSLIG2, IGFN1, NPAS2, SINHCAF, ADORA3, ARV1, MBNL3, OR2T4, POLR2L, CHKA, KRTAP5-1, CANX, PTPRH, AKTIP, AMELX, AZU1, PGLS, HOXC10, RFXANK, ZFY, ITPRIPL2, ENTREP2, C1orf146, CFAP107, SH3BGRL3, MYOZ2, SNX6, GSTM3, LPAR4, DNM1, SLFN11, ZNF431, ZNF302, TBCEL, UBE2K, CSRP2, CBX1, KCNH7, TRIM21, DYNAP, SMARCAL1, PTGER1, VPS45, FOXB2, ZNF726, ZNF181, MBOAT2, RALGAPA2, MELK, TASL, CLCN1, GPATCH2, ESRRG, CDK17, TNFRSF1A, PAGE2, CNNM3, SYCE3, TNIP1, LPCAT4, BEND7, DYM, HBA1, WDR41, PSORS1C2, PROC, GPR143, ART3, SLC6A9, SGSH, RNF26, MAT1A, HCAR2, SUCNR1, POMK, TLE3, VKORC1, FRAS1, ZNF2, DIS3L2, SEMA4G, POU3F2, ERCC5, KLHL21, PABIR2, CCL13, PRAMEF8, PPTC7, BIN3, PSTPIP1, TUBAL3, ICAM3, GOLGB1, ACAD9, SPINK9, HAS2, MYSM1, ACOD1, CLCN2, MAN1A1, VWA3A, RSPO2

Column: 41419_2023_5751_MOESM2_ESM.xlsx-6AH-Unnamed_14
Caption: were stably transfected with GFP-Tnf Del ARE or GFP-Tnf Del NRE reporter constructs (Fig. **1**)  Supplementary Table 1
Genes (161): DSG1, OR2T4, ZFY, G6PC3, CMTR2, ATRN, GOLGA6C, RALGAPA2, NPM2, KPNA7, TMEM120B, KCNH7, MRPL15, ALPP, AOC3, ADAMTS9, MRPS16, CYP4X1, ST3GAL2, LPCAT4, LOXL2, SH3BGRL3, SLC22A31, PHEX, POMK, OSBPL8, GCNT7, MYSM1, HBA1, SP6, ABCF3, TBCEL, MBOAT2, AMDHD2, TIMMDC1, SLA2, PRAMEF8, GSTM3, RUSF1, GNAI1, CHKA, CLYBL, TSPY2, AHSA1, NPAS2, FHL2, PRPF31, SYT8, NOS3, CCL13, AP1B1, ALK, MRPL9, ARHGAP10, CBX1, KRTAP5-1, CDC42EP1, MELK, ZFP69B, OR10K2, BCAS3, EIF4A2, ARHGAP1, MCRIP2, RFXANK, AADAT, GK, C1orf146, TFAP2B, TRIM21, SEMA4G, ZC4H2, HNRNPU, GPATCH2, PSTPIP1, SLC19A2, SLC23A3, DDIT4L, KBTBD11, DRC7, PTPRD, IVNS1ABP, SUCNR1, RNF166, PHF10, PINK1, HOXC10, GFRAL, NAGK, NPW, PWWP2B, PTPRH, VKORC1, TNFRSF1A, ANLN, ZNF302, POLR1F, NDUFAF4, TSLIG2, PAGE5, VWA3A, UBE2K, RCC1L, EZR, TNIP1, SPINK8, RNF26, ARL6IP6, TBC1D9, VPS45, KLHL17, PABIR2, LPAR4, TNKS, SYCE3, ENTREP2, AZU1, DIXDC1, DCXR, PNMA6A, OR52W1, STAT4, SLC6A9, IFT70A, PKLR, SPINK9, CLCN2, TLE3, FAM216A, ACOD1, CFAP47, BMP4, TPCN1, SLFN11, CFAP107, TDRD1, SPATA33, ZNF181, RSPO2, CNNM3, SLC45A1, PGLS, EPN2, AFF3, RYK, GSTM1, PEX2, WDR41, CD1A, ZNF783, HCAR2, PLCB4, DUSP28, DYM, SEC16B, PSORS1C2, LRRC45, BEND7, FUT5, CTCFL, TMEM245

Column: 41419_2023_5751_MOESM2_ESM.xlsx-6AQ-Unnamed_2
Caption: were stably transfected with GFP-Tnf Del ARE or GFP-Tnf Del NRE reporter constructs (Fig. **1**)  Supplementary Table 1
Genes (178): TBXAS1, UBP1, CCDC88C, UCP3, SYT8, ABCA6, OR4K17, ATP4B, PTGER1, SPC25, ZNF726, NUP54, EIF4G3, DPH7, COCH, UBE2E2, MPHOSPH8, NLRP5, FAM76A, PTPN20, ALDOC, MARVELD3, SIRAL1, NCAM2, BCLAF1, IRGC, BST1, CSH1, GJA4, GLI1, HIPK2, PGLS, SNX6, NPAS2, POU3F2, PRAMEF20, MAN1A1, OR10A6, TOM1L2, NCMAP, OSBPL1A, GOLGB1, ESRRG, ZNF566, PEX1, MAT1A, TEF, ACTL6A, FLG, TCP11L1, ART3, ZNF443, OR11H2, CSRP2, BEAN1, EPDR1, NOX3, OAZ1, ATRN, CDX2, KBTBD8, SPTBN1, AKTIP, COL11A1, SLC6A9, ZNF2, NUMB, CYP11B2, TIMMDC1, TEAD3, EPN2, KLHL17, DIPK1B, C5orf34, OR8H1, SPINK9, ZNF267, HBP1, SEZ6, RGS7BP, DEUP1, SLC43A1, CDK17, TRAPPC9, C20orf202, SGSH, RYK, ACTN4, RBP4, VPS35, FAM25A, SNX22, SCARA5, GPATCH2, C9orf78, NIBAN1, GADD45G, RNF138, CLHC1, MPST, ZFY, SAMD3, FAM43B, CDA, OR6M1, TPD52L1, SLC35F2, ICAM3, ANKRD34A, AFMID, CA4, KDELR3, ADGRG3, BIN3, IFT70A, GP2, XKR4, DKK2, ST3GAL1, GNRH2, KLHL21, DCAF6, DNAJC13, STRADA, FOXB2, DYNAP, CANX, DENND1B, ZNF691, ACACA, DUOXA1, ING2, RAB4A, SLC30A2, PPIA, TIPARP, KDM5C, KCND3, CD6, DNAI7, ADORA3, ARHGAP1, MAPRE3, TENT5D, SHROOM2, NME2, GFI1, CCL7, HSPB9, DDX3X, SEMA4G, PHEX, ART5, PMEPA1, CRYZ, TRPV1, CLPB, SLC24A2, ATP5F1A, DMC1, OR13C9, TMEM82, DNM1, TXN, ITPRIPL2, DIS3L2, NECTIN4, OSR1, AMELX, MBNL3, PPTC7, GANAB, CBLN4, HAS2, ZMAT3, TIMM21, ARMC12, TCTN1

Column: 41419_2023_5751_MOESM2_ESM.xlsx-6AQ-Unnamed_8
Caption: were stably transfected with GFP-Tnf Del ARE or GFP-Tnf Del NRE reporter constructs (Fig. **1**)  Supplementary Table 1
Genes (168): DMAP1, UCP3, TXN, SEZ6, HPSE2, NCAM2, MPST, GJA4, NIBAN1, FLG, ART5, SCARA5, OR10A6, CHKA, MBNL3, HSPB9, BEAN1, OR13C9, WDR88, CSRP2, SLC43A1, TEAD3, ART3, EPDR1, CCNB2, CYP11B2, TRAPPC9, AKTIP, ZNF566, MT2A, SHROOM2, TIPARP, ALDOC, CCDC88C, TIMMDC1, KBTBD8, CANX, BIN3, SLC35F2, TBXAS1, TMEM82, SAMD3, DKK2, PTPN20, GPATCH2, PTGER1, NME2, TIMM21, MRPL38, RAB4A, GOLGB1, KCND3, ZFP69B, ZNF726, NOCT, SNX6, ACTL6A, SPC25, SEMA4G, OSR1, DNM1, GFI1, PPTC7, DPH7, ATP5F1A, RYK, TEF, DUS4L, STRADA, DCAF6, GNRH2, CDA, NCMAP, ZNF267, ITPRIPL2, OR11H2, PMEPA1, PGLS, SLC24A2, SGSH, NECTIN4, ACTN4, OSBPL1A, KRT32, RGS7BP, NLRP5, EPN2, HIPK2, CMTR2, KRR1, UBP1, FAM25A, PPIA, POU3F2, ADORA3, PEX1, ST3GAL1, GPR15LG, OR4K17, VPS35, AMELX, ICAM3, GANAB, CENPA, NUMB, DENND1B, CBLN4, CSH1, SLC14A1, ARMC12, FOXE3, ARPP21, CDK17, PPP3R1, FAM43B, TENT5D, DIPK1B, MAT1A, GADD45G, ZNF2, ARHGAP1, TOMM70, LRRIQ1, EIF4G3, HAS2, CDX2, OR8H1, ING2, SLC30A2, ADGRG3, LYZL6, KLHL21, BST1, ALDH1L1, DYNAP, TMEM216, ATP4B, DNAI7, TOM1L2, RNF166, SNX22, TLK2, OR6M1, DEUP1, GP2, SLFN11, PNMA6A, BCLAF1, CRYZ, ARHGEF5, DIS3L2, UBE2K, UBE2E2, ZNF443, FOXB2, ESRRG, POLR1F, COL11A1, SLC35A5, PHEX, ODC1, MAN1A1, ZNF691, GK, DDX3X, C9orf78, TCTN1, CLPB

Column: 41419_2023_5751_MOESM2_ESM.xlsx-6AQ-Unnamed_14
Caption: were stably transfected with GFP-Tnf Del ARE or GFP-Tnf Del NRE reporter constructs (Fig. **1**)  Supplementary Table 1
Genes (171): FAM43B, OSBPL1A, DNAI7, UBP1, SLC30A2, GSTM1, ESRRG, AKTIP, UBE2E2, ATP4B, DMC1, MPST, MAT1A, ATP5F1A, MT1F, CD14, ZNF691, HIPK1, SNX6, IFI6, TENT5D, PGLS, SPC25, HIPK2, TOM1L2, NOX3, KCND3, CSH1, ZNF2, DIPK1B, CD1A, BIN3, KBTBD8, HSPB9, CBLN4, PATE4, NME2, AFMID, SLFN11, ART5, CLPB, SHROOM2, PTPN20, GP2, NCMAP, ATRN, XKR4, TRAPPC9, RGS7BP, SPTBN1, CANX, RAB4A, KLHL17, BCLAF1, CYP11B2, GOLGB1, OR10A6, TLK2, ZNF566, PEX1, ACTN4, NOL10, BMI1, TCTN1, UCP3, FLG, ZNF726, ZNF267, OR8H1, PRSS57, POU3F2, COL11A1, MT2A, RNF138, LRRIQ1, MAN1A1, CDX2, DPH7, GPATCH2, HPSE2, UCKL1, DNM1, CD6, AMELX, CDK17, FAM25A, EPDR1, AP1AR, TMEM82, DIS3L2, TIMM21, TEF, GNRH2, GFI1, DEUP1, CSRP2, SGSH, ITPRIPL2, NIBAN1, STRADA, FOXB2, PMEPA1, ALDOC, NCAM2, VPS35, SNX22, DKK2, CRYZ, TSPY2, SEZ6, FAM25C, GANAB, OSR1, TTLL7, ACACA, ADORA3, KLHL21, ING2, NECTIN4, C20orf202, ZNF443, ST3GAL1, MBNL3, TTC21A, CLSTN3, SAMD3, RYK, PTGER1, ODC1, WFDC10B, OR13C9, RRM2, DDX3X, WDR88, TBXAS1, PRAMEF20, MAST2, C9orf78, DCAF6, TIPARP, EPN2, HAS2, ICAM3, ARHGAP1, SLC43A1, NLRP5, CCDC88C, OR11H2, CCR8, ZFY, GADD45G, MRPL30, PGC, DYNAP, TOMM70, PHEX, PRICKLE4, BEAN1, CHKA, SLC35F2, EIF4G3, PPTC7, RNF166, IRGC, TMEM267, OR6M1, SCARA5, ADGRG3, PPIA, KDELR3, ART3

Column: 41419_2023_5751_MOESM2_ESM.xlsx-6A6-Unnamed_2
Caption: were stably transfected with GFP-Tnf Del ARE or GFP-Tnf Del NRE reporter constructs (Fig. **1**)  Supplementary Table 1
Genes (422): CNGA3, RAB19, ZFY, ZNF486, MYL1, OPN1MW, AFF3, SAMSN1, RPL37, INIP, TNFRSF19, BASP1, RELT, S1PR2, ARL11, RNF187, LRIG3, NCOA1, KMT2E, CLSTN1, LTN1, KRTAP3-2, INS, F2R, OR2M3, ENTPD4, ELAPOR2, MYO1D, RPH3A, SAP25, ZNF74, TECPR2, FADS1, OR51B4, SLFN11, MAN1A1, TBC1D23, HIVEP3, SLC35A5, ITPRIP, COL6A5, UBR7, KAT6A, YAP1, NPAP1, RICTOR, CACNB2, QRICH2, ARHGAP6, IRS2, CDA, SPR, SIRAL1, SPARC, NPHP3, PTS, SLC14A1, BCL6, CDKN2B, SLC6A1, RNF138, SPIDR, NPAS2, ASF1A, SLC30A2, LRRC34, CD163, TGFB1, AK8, GRWD1, PATJ, PLD4, CBLN4, ZNF460, SLC46A1, RBP5, GIMAP8, LIPG, TAS2R13, CD81, AVIL, SLC52A3, SLC30A9, ZNF468, CCDC170, PIKFYVE, NLE1, COQ10B, PAPPA, PGC, MEIOB, CIMAP1C, NOPCHAP1, STK26, SFXN5, TREM2, LRRC73, EIPR1, ESRRA, ADA2, PKLR, ANKRD30B, SEL1L3, GNG8, FAM162A, KLHDC8B, MB, KBTBD3, PCDH18, ISM2, OR1N1, HEMK2, RXRA, DCAF12L2, ANO6, USP25, TMEM215, LGALSL, NOP16, KIF20B, KTI12, OR1M1, CTNS, C3orf80, ZNF837, RIPOR3, ADAP2, AP5S1, GSTT1, F12, ANO7, IMPDH1, MZT2B, NPY1R, SPHK2, OR4K15, STAMBP, DNAJB2, SNX30, PATZ1, TRIAP1, PBX1, STK16, HOXA5, KLHL17, FOSL2, PMP22, FNBP1L, HLA-A, CHMP2A, TIMM8A, ACKR2, ARNT2, POU2AF1, ROBO4, ZMAT1, VPS35L, GK, TPM1, MAOA, ARMC12, GRM2, LEPROT, CTNND2, TMEM11, BMP1, EIF4E1B, NOS1, LAX1, NCKAP1, ARHGEF5, RNF166, ASPA, ORC2, RORC, PLEKHG3, KRCC1, FSD2, HNRNPA0, ART1, UBQLNL, HOXC10, MPHOSPH8, IBSP, NAPEPLD, GZF1, FIBIN, RSBN1L, NDUFB2, KLHL29, TRABD, LEP, MTFR2, EIF2AK2, REG4, GNRH2, GDPGP1, TOPBP1, GPR143, GIMAP1-GIMAP5, P2RX2, GIT1, UBE4A, PNPO, COX7A1, BRPF3, CDH26, ADORA3, MYSM1, VGLL2, OR4F6, RAB33B, NOL4L, THSD7B, LYG1, SNTB1, KLHDC10, PLEC, DXO, DEPDC1B, ZYX, MAP1LC3B, STXBP4, SNX15, AP3S2, MRPL10, POU6F1, ATP6V0D2, LSM4, C15orf40, RANGRF, DEFB1, GATA1, IFNL4, YTHDF1, ALS2, C1QL2, XKR4, NDUFB11, PPBP, PHF19, HOXA1, AGFG2, KLRC4, GLRX3, EMCN, DUSP4, GALNT8, FAM110D, TRIM55, ZNF284, PRKD2, OR5P2, GIGYF1, LRP3, FAM89A, POR, PPM1F, PTPRK, RPA4, OR10K1, SCLT1, GLS2, TRIP13, SCNN1A, TMIE, GAGE12B, CHRM4, DCP1B, ELMOD2, SEMA4G, PADI2, GLT6D1, C1orf56, MCMBP, NMD3, SMOC1, LEFTY1, VEGFC, HAO1, RNGTT, CNPPD1, ARHGAP21, PHF6, MRPS15, FRAS1, MICOS10-NBL1, CD1B, SKIL, ABCA2, ARPC4, PACSIN3, TMEM165, CPN2, ENY2, S100A7, RIC1, SEMA4A, TCP11L1, RRAS2, FAM120AOS, STEAP3, FRMPD2, DCAF8L1, TMPRSS11B, DNAJC2, LY75, CCDC110, PHTF1, SMARCC2, RTL9, DHX30, OR2T1, CCDC34, USP3, GPR78, CCR5, CCDC81, CA13, TRPV5, RASGEF1C, CCDC171, NR4A3, DYNC1I2, C9orf72, KRT39, UNC13C, IL18, IFT46, C5orf22, ADRA2B, NRAP, CDC42EP2, PTDSS1, FBXL7, S100A7A, ANO3, CEP192, SIPA1L1, INF2, GABBR2, GNMT, C6orf132, WDR25, CCT4, EIF5A2, CFLAR, RAG2, L1TD1, PWWP2B, SDHD, NLRP6, GNAI3, CSDE1, ADAMTS10, KLC1, NELL2, ZNF70, PDE4A, SOCS4, CBX3, HDAC11, RAB8B, NT5C3A, IVD, ARPP21, LHX3, TMEM263, SLC28A1, HLA-DRB1, NEUROG2, POLA2, FBXO5, GLYR1, PLEKHA8, EVPL, HACL2, OR2T10, PRDM14, DMC1, NAA35, SLC9B1, CCNB2, APBB1, API5, PPM1N, MCEMP1, FBXL12, USP17L11, LRP2BP, AIFM1, SH3D19, HBP1, LTB4R2, NPTX1, DYNC2I2, MAGEA4, PGA3, SLC24A1, RCAN2, MKRN2OS, OR8K1, C1orf105, FXYD4, FHIT, RBMY1A1, TBC1D30, MYO5C, LURAP1L, RSF1, SH3TC1, AK1, TOMM70, PRPH2, G2E3, EXT2, RAN, PBK, DIP2A, NOCT, ZDHHC17, SSX1

Column: 41419_2023_5751_MOESM2_ESM.xlsx-6A6-Unnamed_8
Caption: were stably transfected with GFP-Tnf Del ARE or GFP-Tnf Del NRE reporter constructs (Fig. **1**)  Supplementary Table 1
Genes (404): SLC46A1, AIFM1, NPHP3, TRIAP1, SLC30A2, MRPS15, RBMY1A1, IGFL1, NCKAP1, TRPV5, STK26, TRABD, SUCLA2, PPBP, SOCS4, LY6D, RSBN1L, LUC7L, MCMBP, NRAP, LRP3, TRIM55, PPM1N, MYL1, CNGA3, S100A7, RAB2B, L1TD1, GLRX3, MRPL10, ZNF837, RTL9, KTI12, ASPA, CD163, OR4F6, CFAP69, KBTBD3, ISM2, ZYX, NR4A3, TNFRSF19, MRPS16, IL17RC, OR1N1, AK8, SPIDR, COQ10B, PBX1, OPN1MW, ZNF804B, RNF166, MAOA, C6orf132, GATA1, CHMP2A, PCDH18, EFR3B, OR10R2, ZNF468, MYSM1, SKIL, CSRP2, ARHGEF5, SCLT1, HLA-DRB1, TMEM263, ARL11, KLHL29, PPM1F, PDE4A, ATRN, SLC35A5, FIBIN, MOB1A, CD1B, SMARCC2, CCDC170, SLC24A1, OR2T1, SLC9B1, STAMBP, ARNT2, KLHDC10, FUT6, UBE2E2, PPP1R3C, KRT39, QRICH2, DYNC1I2, TRIP13, CFB, ARPP21, SMOC1, NMD3, MEIOB, ESRRG, UNC13C, VGLL2, RELT, NELL2, ELAPOR2, RAB33B, SLC29A1, ART1, GLP2R, LARP7, ZNF2, RAN, RASGEF1C, SNTB1, GK, GDPGP1, ESRRA, PATJ, CD81, PLEC, SUCNR1, HOXC10, CDH26, TMIE, CCDC110, RPRD1A, HAO1, TBC1D23, CHKA, NEUROG2, FBXO5, DCAF12L2, IRS2, LZIC, PHF6, GZF1, NAA35, PTDSS1, SLFN11, NDUFB2, COQ10A, SYT8, FXYD4, RAG2, GLT6D1, FATE1, PRDM4, HEMK2, NT5C3A, PACSIN3, ERI1, PHF19, TOMM70, DYNAP, ACKR2, RAB19, LRP2BP, FOSL2, POU6F1, UBE4A, ENY2, CDC42EP2, SEL1L3, TECPR2, TATDN3, SNX30, COL6A5, HBP1, MZT2B, BCKDK, CCDC171, ADAP2, SIPA1L1, TPM1, AGFG2, ADA2, RIC1, ZNF670, SLC52A3, COX7A1, S1PR2, PLEKHA8, DUSP4, SEMA4A, TMPRSS11B, STEAP3, GUCA1B, SDHD, PRDM14, ADORA3, TIAM1, GIMAP8, NPTX1, OR2T10, ADRA2B, PIKFYVE, SAMSN1, LHX3, SNX15, KLC1, MTFR2, SLC30A9, ANKRD30B, AP5S1, UBQLNL, TGFB1, RNF187, DYNC2I2, NOPCHAP1, G2E3, FBXL12, IFNA16, NOS1, ZNF70, ASF1A, PWWP2B, POR, DEPDC1B, NDUFB8, USP3, NDUFB11, SSX1, ORC2, COX6B2, CBLN4, STK16, ZNF74, OR10H3, LGALSL, C10orf62, OR8K1, FAM162A, TMEM165, LIPG, ZMAT1, ADAM12, EMB, CLDND2, NOCT, FBXL7, SFXN5, KRCC1, CTNS, ANO3, GABBR2, ADGRV1, MAPK6, IFNL4, RCAN2, GIT1, GNMT, DXO, RPL37, EVPL, ADAM17, LYG1, FSBP, PMP22, GNRH2, GPR78, MCEMP1, OR2M3, IGFN1, KLRC4, UBR7, LSM4, NLE1, CDKN2B, PNPO, DEFB105A, C8orf74, CLSTN1, NCOA1, EIPR1, CTNND2, ADAMTS10, HDAC11, RPA4, LURAP1L, CSDE1, LRIG3, MAFB, GPM6A, NPAP1, ANO6, ARPC4, IMPDH1, PTS, DDIT4L, FADS1, GRM2, CBX3, NOL4L, RPH3A, CIMAP1C, POMK, PADI2, GLYR1, DUSP28, RNF138, FRAS1, CHRM4, NSFL1C, ELOVL6, BABAM2, TBC1D30, ZNF284, TREM2, CCR5, NIPSNAP1, MAGEA4, CFLAR, FRMPD2, ZNF486, REG4, PARPBP, EMCN, APOBEC1, CA13, LRRC73, SPHK2, HLA-A, LEPROT, GAGE12B, C1QL2, HNRNPA0, C9orf72, RXRA, CNPPD1, VEGFC, SLC14A1, DEFB1, MICOS10-NBL1, PBK, GNAI3, ARL3, FOXK1, PGC, MPHOSPH8, PINK1, IVD, TOPBP1, C1orf105, BASP1, GLS2, ZDHHC17, USP17L11, GIMAP1-GIMAP5, CADM1, LEP, GSTT1, MYO1D, POU2AF1, CCDC81, FAM120AOS, C1orf56, POLA2, ITGB2, HIVEP3, ADGRG3, SPR, KLHDC8B, ELMOD2, TRNP1, FNBP1L, NLRP6, ARHGAP21, LTB4R2, LEFTY1, PPP3CC, HCCS, NPY1R, OR5P2, RNGTT, MYO5C, API5, POLR1F, AK1, OR10K1, PATZ1, TIMM8A, IL18, FBXO38, CNNM3, GRWD1, ZNF518B, INF2, ABCA2, ANO7, CEP192, EIF4E1B, PRKD2, RORC, YAP1, RUSF1, CPN2, CACNB2, ARHGAP6, STXBP4, CFAP20DC, C5orf22, LY75, SH3TC1, MKRN2OS, TMEM11, OR1M1, MAP1LC3B

Column: 41419_2023_5751_MOESM2_ESM.xlsx-6A6-Unnamed_14
Caption: were stably transfected with GFP-Tnf Del ARE or GFP-Tnf Del NRE reporter constructs (Fig. **1**)  Supplementary Table 1
Genes (397): RPA4, PPME1, CLSTN1, SMOC1, GDPGP1, EIPR1, COQ10B, NEUROG2, TECPR2, TTYH2, TMPRSS11B, HOXA1, UBQLNL, RPL37, ANO6, DEPDC1B, RNF138, GAGE12B, KBTBD3, ART5, PGC, MKRN2OS, MYO19, STAMBP, TIMM8A, CNPPD1, CFB, ZNF460, GNAI3, G2E3, MB, MTFR2, LEPROT, CACNB2, KRT39, P2RX2, DCP1B, SLC9B1, NDUFB11, C1R, GABBR2, NOCT, KRT32, SLC52A3, LRP3, GSTM1, RNF166, SLFN11, TRIP13, ZNF837, PARPBP, SWT1, HLA-A, RGPD1, RPRML, ARNT2, TMEM165, GATA1, MEIOB, CTNS, LY6D, RAG2, FSD2, DHX30, IFNL4, ERP27, TOMM70, FRMPD2, RAB19, OPN1MW, BASP1, S100A7, SIPA1L1, TPM1, ACKR2, DAB2IP, ZNF468, SAMSN1, PPBP, SDHD, MCEMP1, ELP1, OR2T1, LRP10, SEMA4A, CSDE1, DIP2A, TOPBP1, HEMK2, IMPDH1, PRKD2, BACC1, POR, DYM, CTNND2, LIPG, HNRNPA0, USP17L11, ASPA, PI4KA, RIC1, SFXN5, ZNF74, STK26, C1orf56, EIF5A2, IL18, LEFTY1, FSBP, SLC35A5, RDM1, CBX3, SMIM24, GNG8, POU2AF1, MAP1LC3B, OR10K1, ADAP2, CTDSP2, TBC1D23, SPINK9, TMEM11, HOXC10, IVD, KLRC4, SOCS4, CCDC170, AGFG2, DEFB108B, NLE1, GNMT, CNGA3, CD81, CCT4, ANO7, VPS35L, GLI1, LHX3, TM4SF18, ISM2, TMEM263, NCOA1, NDUFB2, AVIL, OR5P2, RXRA, VSTM2B, C1QL2, SMARCAL1, NR4A3, PHF19, NPY1R, LRRC73, OR2T10, UNC13C, YAP1, S1PR2, TMIE, ENY2, PMP22, PTS, KLHDC10, C1orf105, ZDHHC17, PLEKHA8, PSMF1, TRABD, ARL11, TNFRSF19, HDAC11, MAGEA4, CDH26, CCDC171, MPHOSPH8, MRPL10, NELL2, LY75, ADAM17, ARHGAP21, PLEKHG3, GPM6A, RBMY1A1, DUSP4, NOPCHAP1, TGFB1, PTGER1, PHF6, GPR78, NOL4L, TRPV5, HLA-DRB1, ELAPOR2, ORC2, FOXK1, OR51B4, MCMBP, PADI2, ESRRA, CCDC110, DNAAF3, C8orf74, IBSP, MYSM1, GLRX3, OR4F16, NT5C3A, ZNF804B, FAM162A, STXBP4, RAB4A, LYG1, CEP44, CCDC34, ARPP21, ANKRD30B, DYNC1I2, IRS2, SPR, SPIN1, SSX1, PCDH18, PNMA6A, RAB33B, SNTB1, MAOA, EIF4E1B, SEMA4G, ELMOD2, EMCN, SCLT1, HAO1, DCAF12L2, FNBP1L, PRDM14, ITPRIP, PPP1R3C, L1TD1, ADORA3, RAN, CDKN2B, PRDM4, RND1, ANO3, PACSIN3, GRM2, C9orf78, COX7A1, GIMAP8, SCNN1A, ACKR5, HSPA12A, DYNC2I2, SNX6, OR1M1, SLC30A9, LSM4, CCR5, RELT, ASF1A, KLHL29, FBXO5, KRCC1, C9orf72, SPIDR, ERI1, PBX1, STEAP3, PATZ1, CBLN4, C1QA, GIT1, DXO, FRAS1, COL6A5, CD1B, AK8, MICOS10-NBL1, ZNF486, FADS1, NRAP, ZNF284, GIMAP1-GIMAP5, POU6F1, ARHGEF5, FIBIN, GZF1, RTL9, KTI12, AK1, YTHDF1, CPN2, ADRA2B, LURAP1L, ART1, TBC1D30, ADA2, PNPO, KLHDC8B, SLC52A1, BMP1, MRPL38, RPH3A, LEP, HIVEP3, KLC1, RNGTT, OR4F6, NPTX1, HAS2, MZT2B, PIKFYVE, NPHP3, TRIAP1, REG4, API5, TRIM55, PLEC, VEGFC, NLRP6, LGALSL, RNF187, QRICH2, SLC24A1, ZMAT1, SNX15, PBK, PPM1F, ZNF70, ITGB2, VGLL2, RCAN2, MYL1, OR1N1, PPM1N, CEP192, CA13, NMD3, INF2, ARHGAP6, NPAP1, LTB4R2, DEFB1, GLS2, PAPPA, TREM2, SPHK2, DNAJC2, POMK, FUCA2, AIFM1, ZNF76, NAA35, ARPC4, ABCA2, MYO5C, ATG2B, RSBN1L, OR5M3, UBE4A, FOSL2, OR8K1, PDE4A, GSTT1, MYO1D, STK16, NOS1, FBXL12, UBR7, FAM120AOS, CD163, DCAF8L1, OR2M3, LRP2BP, SKIL, CFLAR, EIF2AK2, AP5S1, SH3TC1, PDGFD, CHMP2A, PATJ, SNX30, USP3, FBXL7, SLC14A1, MRPS15, KIF20B, CHRM4, ZNF77, GLT6D1, GRWD1, LRIG3, ADAMTS10, CCDC81, NCKAP1, TIAM1, SMARCC2

Column: 41419_2023_5751_MOESM2_ESM.xlsx-6A18_Total-Unnamed_2
Caption: were stably transfected with GFP-Tnf Del ARE or GFP-Tnf Del NRE reporter constructs (Fig. **1**)  Supplementary Table 1
Genes (115): SLC28A1, KRT78, GLRX5, PMEPA1, SLFN11, PTBP3, TMEM132D, IFT46, OR5D14, KRT32, AMN1, ALG14, INPP5J, TRIM29, RAB8B, DYNAP, CASP3, FAM110D, ASB10, ASB16, MCCC2, SPINK9, GK, OR1E1, UNC5D, RIMS3, LTN1, SNAPC4, POLB, REX1BD, FHIT, TREM1, POU3F2, INIP, CCNB2, TIMMDC1, FASTK, SYT8, TSNARE1, HAS2, MRGPRX1, SH2D6, SEC14L1, MAN1A1, F12, ARPP21, LYRM9, KRTAP4-11, MPHOSPH8, PGC, TFR2, ZNF532, SPARC, ARMC12, ARHGEF18, ZFP36L2, CHMP6, RICTOR, CDX2, MCRIP2, OR8H1, COQ10B, OR1J2, MTFR2, ALS2CL, VIT, CCL22, EPN2, ST3GAL1, RAB20, SVEP1, TBC1D3, XKR4, OR4K15, THSD7B, PNMA6A, CLPB, TAS2R13, PBX2, PLEK2, KIAA1958, ART5, RDM1, AOC3, MAPK1IP1L, RAB28, NETO2, PGA3, OOSP2, F2R, KMT2E, SEMA4G, USP48, LAX1, PADI4, AFF3, CLCN2, SGSH, GALNT8, LOXL2, NPAS2, SLC30A2, NOS1, C18orf32, TPMT, RSF1, SAP25, GNRH2, TFAP2B, BCL6, TCEAL3, C15orf40, CDA, SIRAL1, RNF166
